Paper: PMC8606247 (part 1 of 2)
Source: Rummagene, which extracts columns of genes from supplementary tables. Genes are given as human symbols even where the study used another organism, and not in the table's order.

Column: NIHMS1751634-supplement-2.xlsx-upregulated_genes-ID
Caption: 1,099 downregulated at least two-fold with adjusted p values less than 0.001 (Figure 3B; **Data S1**)
Genes (1380): A4GALT, ABCB6, ABCG1, ABL2, ABTB1, ABTB2, ABTB3, ACHE, ACKR3, ACOD1, ACSL5, ACVR1B, ACVR1C, ACVRL1, ADA, ADAM11, ADAM8, ADAMTS14, ADAMTS2, ADAMTS4, ADAMTS7, ADGRA2, ADGRE1, ADGRE3, ADGRG1, ADGRG2, ADM, ADM2, ADORA2A, ADORA2B, ADPRHL1, ADRA1D, ADRB1, ADSS1, AFF2, AGAP4, AGTR1, AHR, AHRR, AK4, AK8, AKR1B1, AKR1C1, AKR1C2, AKT3, ALDH2, ALDOA, ALDOC, ALOX15B, ALPK2, AMHR2, AMN1, AMPD3, ANG, ANGPTL4, ANK1, ANKRD1, ANKRD22, ANKRD33, ANKRD33B, ANKRD37, ANKRD65, ANKZF1, ANXA3, ANXA6, ANXA8, ANXA8L1, AOC2, AOC3, AOPEP, AOX1, APBA2, APBA3, APBB3, APLN, APOLD1, APOO, AQP9, AR, AREG, ARG1, ARG2, ARHGAP20, ARHGEF35, ARHGEF5, ARID3B, ARID5B, ARK2C, ARL4A, ARL4C, ARL4D, ARL5B, ARRDC3, ARSI, ASB5, ASCL2, ASNS, ASPHD2, ASS1, ATF3, ATF4, ATG14, ATG9B, ATP10B, ATP1A4, ATP2B1, ATP6V1E2, ATP8B2, ATP8B3, AXL, AZIN2, B3GNT4, B3GNT5, B3GNT7, B4GALNT1, B4GALT1, BAIAP2L1, BAIAP3, BAMBI, BANP, BARX1, BASP1, BATF3, BCL2, BCL2L11, BCL2L14, BCL2L2, BCL2L2-PABPN1, BCL3, BEND5, BEX2, BGN, BICC1, BICDL2, BIRC2, BIRC3, BMAL2, BMERB1, BMP2, BMP6, BNIP3, BNIP3L, BPGM, BSPRY, BTG1, BTG3, BTN2A1, C11orf86, C11orf96, C12orf75, C17orf107, C1QTNF1, C1R, C1RL, C1S, C20orf204, C22orf42, C2CD4A, C2CD4B, C2CD4D, C2orf72, C3, C3orf52, C6orf132, C8orf48, C9orf152, C9orf72, CA12, CABP1, CACNA1G, CACNA2D2, CACNB1, CACNG4, CALB2, CALHM6, CALM1, CAPN12, CARD16, CASP1, CASTOR1, CATIP, CATSPERB, CAV1, CAV2, CAVIN4, CCDC102A, CCDC136, CCDC157, CCDC17, CCDC30, CCDC82, CCL1, CCL15, CCL17, CCL18, CCL19, CCL20, CCL23, CCL24, CCL28, CCL3, CCL3L3, CCL4, CCL4L2, CCL5, CCM2L, CCNG2, CCR7, CD19, CD226, CD274, CD300A, CD300E, CD38, CD40, CD44, CD5, CD55, CD70, CD80, CD82, CD83, CDC42EP2, CDC42EP3, CDCP1, CDHR3, CDKN1B, CDKN1C, CDKN2B, CDKN2D, CEBPB, CEBPG, CELSR3, CEP135, CES1, CFAP161, CFAP20DC, CFAP251, CFAP96, CFB, CFLAR, CGNL1, CHAC1, CHGA, CHI3L2, CHIC2, CHRM3, CHST2, CHST4, CHST7, CIART, CILP2, CIMAP1C, CKB, CLCF1, CLDN1, CLDN12, CLDN14, CLDN5, CLDN7, CLDND1, CLEC2B, CLEC2D, CLEC4E, CLGN, CLK1, CLK3, CMPK2, CNKSR3, CNNM4, CNTNAP1, COL18A1, COL3A1, COL5A1, COL5A2, COL7A1, COL9A3, COLEC10, COXFA4L3, CP, CPAMD8, CPXM1, CR1L, CRACD, CREB3L1, CREB5, CREBRF, CREG1, CRISPLD1, CRKL, CRLF2, CRYAB, CSF2, CSF2RA, CSF3, CSGALNACT2, CSMD2, CSNK1E, CSRNP1, CST7, CSTA, CTF1, CTHRC1, CTSL, CXCL1, CXCL13, CXCL2, CXCL3, CXCL5, CXCL6, CXCL8, CXCR4, CXCR5, CYLD, CYP1A1, CYREN, CYRIA, DAAM1, DACT1, DACT3, DCBLD1, DCLK3, DDAH1, DDIT3, DDIT4, DDR1, DDR2, DEDD2, DENND4A, DENND5A, DEPP1, DGKE, DHDH, DHRS13, DHRS2, DIPK2A, DLGAP2, DLK2, DLL1, DLL4, DMBX1, DNAAF1, DNAH17, DNAJB5, DNER, DPYSL4, DRAM1, DSE, DSG2, DTNA, DTX2, DUSP1, DUSP10, DUSP16, DUSP5, DUSP8, DYRK3, E2F7, EAF1, EBF1, EBI3, EDIL3, EDN1, EEF1A2, EEF1AKMT3, EFEMP2, EFNA1, EFNA3, EFNA5, EFNB2, EGLN1, EGLN3, EHD1, EHD2, EHF, EID3, EIF1B, EIF2AK3, ELAPOR1, ELF3, ELK1, ELL, ELL2, ELOVL7, EML1, ENO2, ENO3, ENPP2, EPB41L3, EPHA2, EPN3, EPOP, ERC2, EREG, ERFE, ERN1, ERO1A, ERRFI1, ESPL1, ETS1, ETS2, ETV3, ETV3L, ETV7, EVA1A, EVC2, EXOC3L4, EYA4, F3, FABP6, FAM107B, FAM110B, FAM124A, FAM162A, FAM167A, FAM177B, FAM20A, FAM219A, FBLN2, FBLN7, FBXL20, FBXO2, FBXO42, FCAMR, FCAR, FCGR2A, FCRLA, FCRLB, FERMT2, FEZ1, FGF11, FGF13, FGF2, FHDC1, FKBP11, FLNB, FLNC, FLT1, FNDC3B, FNDC4, FOLR3, FOSB, FOSL1, FOSL2, FOXD4, FOXF1, FOXO3, FRMPD2, FSD1L, FSTL1, FSTL3, FXYD6, FZD4, FZD7, G0S2, GAB2, GABBR1, GADD45A, GADD45B, GAL3ST2, GALNT18, GALNTL6, GAPDH, GAREM2, GATA5, GBP3, GBP4, GCH1, GCLM, GCNA, GCNT4, GEM, GFPT2, GIPC3, GIPR, GJA1, GJA3, GJB2, GJC1, GJC2, GK, GLIS3, GLRX, GLT1D1, GNA15, GNAI1, GNG8, GNRH1, GOLGA8A, GOLGA8B, GP1BA, GPANK1, GPAT4, GPBP1, GPC1, GPR132, GPR146, GPR157, GPR160, GPR161, GPR18, GPR3, GPR35, GPR39, GPR68, GPR84, GPRC5A, GPRC5C, GRAMD1A, GRAMD2B, GRB10, GRIA3, GRIN2A, GRIN2D, GRIN3B, GRIP1, GSTM3, GYS1, GZMB, H1-0, H1-10, H1-2, H1-4, H2AC11, H2AC8, H2BC11, H2BC4, H2BC5, H2BC6, H2BC7, H2BC8, H4C14, H4C16, H4C8, HBEGF, HCAR2, HCAR3, HCRTR1, HECW2, HES1, HES4, HEY1, HILPDA, HIP1, HIVEP2, HK2, HKDC1, HLA-A, HLA-DQA1, HLA-DQA2, HLA-DQB2, HLA-F, HLA-G, HMGA2, HMOX1, HOPX, HS3ST3A1, HS3ST3B1, HSD11B1, HSH2D, HSPA6, HSPBAP1, HTR7, HYDIN, ICAM1, ICAM5, ICOSLG, ID1, IDO1, IDO2, IER3, IER5, IFI27, IFI6, IFITM1, IFNLR1, IFRD1, IGFBP3, IGFN1, IGLON5, IGSF3, IGSF8, IGSF9, IL10, IL11, IL12B, IL13RA2, IL15, IL15RA, IL18R1, IL1A, IL1B, IL1RN, IL20, IL23A, IL27, IL2RA, IL32, IL36B, IL36G, IL36RN, IL3RA, IL4I1, IL6, IL6R, IL7R, ILDR1, INA, INHBA, INHBE, INSIG2, INSYN2B, IPMK, IQCN, IRAK2, IRF1, IRF4, IRF6, IRF7, IRS2, ISG20, ISM2, ITGA1, ITGA5, ITGB8, ITIH1, ITIH5, ITK, ITPKA, ITPR3, ITPRIP, IZUMO4, JAG1, JAK3, JAM2, JCAD, JMJD6, JUN, KCNA3, KCNE5, KCNN1, KCNN3, KCNQ3, KCNS3, KCTD11, KCTD13, KDM3A, KDM6B, KDM7A, KHDRBS3, KIF26A, KIRREL1, KISS1R, KL, KLF5, KLF6, KLHL21, KLHL28, KLHL29, KLHL35, KLK10, KPNA7, KREMEN1, KRT23, KRT7, KYNU, L1CAM, LAD1, LAG3, LAIR2, LAMA4, LAMA5, LAMB1, LAMB3, LAMC2, LAMP3, LARP6, LBP, LDHA, LEP, LHFPL6, LIF, LIMK2, LIMS2, LIPN, LMAN1, LMO4, LNX1, LOC102723996, LOC102724428, LOX, LOXL2, LPAR3, LPAR4, LPO, LRCH2, LRP12, LRRC1, LRRC32, LRRC38, LRRFIP2, LSMEM1, LUM, LY6K, LYPD3, MAB21L3, MAFF, MAFK, MAML1, MAP1LC3A, MAP1LC3B2, MAP3K8, MAPK10, MAPK8, MARCKS, MARCKSL1, MAS1, MB21D2, MCEMP1, MCF2L2, MCL1, MCOLN2, MCTP1, MDGA1, MED13L, MEIS3, MET, METRNL, MFSD2A, MGARP, MGAT3, MIF, MIMS1, MKNK2, MLLT11, MLLT6, MMEL1, MMP1, MMP10, MMP19, MMP21, MMP3, MMP7, MMP8, MN1, MNMIP1, MORN3, MPP2, MPZL1, MRGBP, MS4A14, MSANTD3, MSC, MST1, MT1A, MT1B, MT1E, MT1F, MT1G, MT1H, MT1HL1, MT1M, MT1X, MT2A, MT3, MTMR11, MUC1, MUC4, MUCL1, MXD1, MXI1, MXRA8, MYH10, MYH11, MYO1G, MYO5C, MYPN, MYRF, N4BP3, NAB1, NACAD, NAGS, NAMPT, NANOS3, NAV2, NBN, NBPF10, NBPF14, NBPF19, NBPF8, NCAM1, NCCRP1, NCF1, NCK2, NCKAP5, NCR1, NDRG1, NDRG4, NEBL, NECAB2, NEDD4L, NEO1, NEU4, NEURL3, NFAT5, NFIL3, NFKB1, NFKB2, NFKBIA, NFKBIZ, NID2, NIM1K, NINJ1, NIPAL4, NKG7, NKX3-1, NLGN2, NLGN4X, NLRP3, NMB, NNAT, NNMT, NOCT, NOD2, NOL3, NOS3, NOTUM, NPC1, NPIPA1, NPIPA5, NPR3, NR1D1, NR3C1, NR4A1, NR4A2, NR4A3, NRN1, NSUN7, NT5E, NTN1, NTNG2, NUP58, NUPR1, NWD2, NXPH3, NYAP1, OGFRL1, OLFM2, OLIG2, OLR1, ORM1, OSER1, OSM, OSMR, OTUD1, OTUD7A, OTUD7B, OVOL1, OXTR, P2RX4, P2RY10, P3H2, P4HA1, P4HA2, PAG1, PANX2, PBX1, PBX4, PCBP3, PCDH9, PCGF2, PCOLCE2, PDCD1, PDE2A, PDE4B, PDE4C, PDE4D, PDE9A, PDGFA, PDGFB, PDZD4, PEDS1, PEG10, PELI1, PELO, PERP, PEX5L, PF4, PFKFB3, PFKFB4, PFKP, PFN2, PGK1, PHF1, PHF13, PHF24, PHGDH, PHLDA1, PHOX2A, PI3, PID1, PIGA, PIK3R3, PIK3R5, PILRA, PIM1, PIM2, PIM3, PIP, PITPNM2, PIWIL2, PKIG, PKNOX2, PLA1A, PLA2G4D, PLAAT3, PLAC8, PLAT, PLAUR, PLCXD1, PLEKHA4, PLEKHG2, PLEKHG3, PLEKHG4B, PLIN2, PLK3, PLOD2, PLPP3, PLXNB3, PMAIP1, PMEPA1, PMP22, PNCK, PNLIPRP3, PNPLA1, PNPLA8, PNRC1, POFUT4, POPDC1, POPDC3, PORCN, POU2F2, PPBP, PPFIA4, PPIF, PPL, PPP1R13L, PPP1R15A, PPP1R15B, PPP1R17, PPP1R1A, PPP1R3B, PPP1R3C, PPP1R3G, PPP2R5B, PPP3CC, PPP4R2, PRDM1, PRDM5, PRDM8, PRG2, PRKAA2, PROB1, PROCR, PROM1, PRR7, PRRG2, PRRG4, PRRT3, PRRT4, PRRX1, PRSS23, PRSS53, PRSS8, PSAT1, PSTPIP2, PTGER2, PTGER3, PTGER4, PTGES, PTGIR, PTGS2, PTPRF, PTPRH, PTPRN, PTPRU, PTX3, PVR, PXDN, PZP, QSOX1, RAB33A, RAB3B, RAB8B, RALGDS, RAP1B, RAPGEF5, RAPGEFL1, RARG, RASD1, RASGEF1A, RASGRP1, RASL11A, RASSF8, RB1CC1, RBKS, RBM17, RBM20, RCAN1, RCAN2, RCSD1, REL, RELA, RELB, RERG, RFFL, RFX2, RFX8, RGL4, RGS13, RGS4, RGS9, RHBDL3, RHCG, RHD, RHOB, RHOH, RHOU, RHOV, RILPL2, RIMKLA, RIOK3, RIPK2, RIPK4, RIPOR2, RLF, RNASE4, RND3, RNF122, RNF144A, RNF144B, RNF175, RNF19B, RNF208, RNF24, RNF39, RNF43, RORA, ROS1, RPGR, RRAD, RRAS2, RSAD2, RSBN1, RSPH9, RSRP1, RTN4RL2, RUNX1, RUNX2, RUNX3, RYBP, S100A12, S100A3, S100P, S1PR3, SAMD8, SAP30, SAT1, SBSN, SCAF4, SCD, SCD5, SCHIP1, SCN1B, SCN8A, SCNN1D, SCX, SDC2, SDC4, SDK1, SEC24A, SEC61G, SELE, SELENOM, SEMA3C, SEMA3F, SEMA4B, SEMA4C, SEMA4D, SEMA4G, SEPTIN10, SERINC2, SERPINA1, SERPINB2, SERPINB4, SERPINB7, SERPINB9, SERPIND1, SERPINE1, SERPINE2, SERPING1, SERTAD1, SERTAD2, SESN2, SETD5, SGPP2, SGSM1, SH2D2A, SH2D3A, SH2D4A, SH3GL3, SHF, SHISA8, SHISAL1, SIAH2, SIGLEC10, SIGLEC14, SIK1, SIK3, SINHCAF, SIPA1L1, SLAMF1, SLAMF7, SLAMF9, SLC15A4, SLC16A4, SLC16A6, SLC19A2, SLC1A2, SLC22A23, SLC22A31, SLC22A4, SLC24A3, SLC24A4, SLC25A37, SLC2A1, SLC2A14, SLC2A3, SLC2A4, SLC2A6, SLC30A2, SLC35E3, SLC35G1, SLC38A5, SLC39A14, SLC3A2, SLC41A2, SLC51B, SLC5A3, SLC6A3, SLC6A8, SLC6A9, SLC7A11, SLC7A5, SLC8A3, SLC9A3, SLCO4A1, SLCO5A1, SLITRK5, SMAD7, SMARCA1, SMCO2, SMIM24, SMIM3, SMOX, SMTN, SMTNL2, SMURF1, SNAI1, SNAPC1, SNCB, SNTA1, SNX10, SNX33, SOCS1, SOCS2, SOCS3, SOWAHC, SOX18, SOX5, SOX7, SP3, SPACA3, SPACA6, SPAG4, SPATC1, SPDYA, SPINK1, SPOCK1, SPRED3, SRGN, SRSF12, SSH1, SSTR2, ST3GAL1, STARD10, STAT4, STC1, STC2, STK17A, STK17B, STK26, STK40, STX11, SULF2, SUSD6, SVEP1, SYDE1, SYN1, SYNGAP1, SYNGR3, SYNGR4, SYNM, SYNPO, SYT11, SYT12, SYT17, TAGAP, TAGLN2, TAS1R3, TBC1D10A, TBC1D12, TBC1D9, TBX19, TBX6, TCAF2, TCEA2, TCEAL7, TCEAL9, TCF7L1, TCIM, TCP11L2, TENM2, TFAP2E, TFPI2, TFR2, TG, TGFA, TGFB1I1, TGFB3, TGIF1, TGM5, THBD, THBS1, THBS2, THEM5, TIAM2, TICAM1, TIFA, TIMP1, TINCR, TIPARP, TJAP1, TKTL1, TLCD3A, TLE1, TLR2, TM4SF1, TMCC3, TMEFF1, TMEM132A, TMEM140, TMEM145, TMEM151B, TMEM156, TMEM158, TMEM204, TMEM45A, TMEM50A, TMEM51, TMEM71, TMEM74B, TMEM86B, TMSB10, TNF, TNFAIP2, TNFAIP3, TNFAIP6, TNFAIP8, TNFRSF18, TNFRSF19, TNFRSF4, TNFRSF9, TNFSF9, TNIP1, TNIP2, TNIP3, TNNI1, TNS1, TP53BP2, TPBG, TPD52, TPPP, TPRA1, TRAF1, TRAF3IP2, TRAF5, TREM1, TRIB1, TRIB2, TRIB3, TRIM36, TRIP10, TRPA1, TSC22D1, TSC22D2, TSC22D3, TSKU, TSLP, TSPAN5, TSPYL2, TUBA4A, TUBB2B, TUBE1, TUSC3, TVP23A, TWIST1, TXN, TXNIP, TYW1B, UBALD2, UBE2B, UBE2D1, UBE2H, UBTD2, UCN2, UGCG, UNC5B, UNKL, UPB1, UPP1, USP12, USP53, VCAN, VEGFA, VEGFC, VGF, VKORC1, VLDLR, VSTM4, VTN, VWA1, WASL, WDR54, WDR86, WFDC3, WHRN, WNK2, WNT1, WNT10B, WNT2B, WNT5A, WNT7B, WNT9A, WSCD1, WTAP, XIRP1, YAP1, YEATS2, YPEL2, ZBTB10, ZBTB25, ZC3H11D, ZC3H12A, ZDBF2, ZDHHC19, ZFP36, ZNF160, ZNF23, ZNF292, ZNF395, ZNF474, ZNF586, ZNF653, ZNF674, ZNF792, ZNF821, ZP1, ZP3, ZSWIM5

Column: NIHMS1751634-supplement-2.xlsx-upregulated_genes-Gene_name
Caption: 1,099 downregulated at least two-fold with adjusted p values less than 0.001 (Figure 3B; **Data S1**)
Genes (1378): A4GALT, ABCB6, ABCG1, ABL2, ABTB1, ABTB2, ABTB3, ACHE, ACKR3, ACOD1, ACSL5, ACVR1B, ACVR1C, ACVRL1, ADA, ADAM11, ADAM8, ADAMTS14, ADAMTS2, ADAMTS4, ADAMTS7, ADGRA2, ADGRE1, ADGRE3, ADGRG1, ADGRG2, ADM, ADM2, ADORA2A, ADORA2B, ADPRHL1, ADRA1D, ADRB1, ADSS1, AFF2, AGAP4, AGTR1, AHR, AHRR, AK4, AK8, AKR1B1, AKR1C1, AKR1C2, AKT3, ALDH2, ALDOA, ALDOC, ALOX15B, ALPK2, AMHR2, AMN1, AMPD3, ANG, ANGPTL4, ANK1, ANKRD1, ANKRD22, ANKRD33, ANKRD33B, ANKRD37, ANKRD65, ANKZF1, ANXA3, ANXA6, ANXA8, ANXA8L1, AOC2, AOC3, AOPEP, AOX1, APBA2, APBA3, APBB3, APLN, APOLD1, APOO, AQP9, AR, AREG, ARG1, ARG2, ARHGAP20, ARHGEF35, ARHGEF5, ARID3B, ARID5B, ARK2C, ARL4A, ARL4C, ARL4D, ARL5B, ARRDC3, ARSI, ASB5, ASCL2, ASNS, ASPHD2, ASS1, ATF3, ATF4, ATG14, ATG9B, ATP10B, ATP1A4, ATP2B1, ATP6V1E2, ATP8B2, ATP8B3, AXL, AZIN2, B3GNT4, B3GNT5, B3GNT7, B4GALNT1, B4GALT1, BAIAP2L1, BAIAP3, BAMBI, BANP, BARX1, BASP1, BATF3, BCL2, BCL2L11, BCL2L14, BCL2L2, BCL2L2-PABPN1, BCL3, BEND5, BEX2, BGN, BICC1, BICDL2, BIRC2, BIRC3, BMAL2, BMERB1, BMP2, BMP6, BNIP3, BNIP3L, BPGM, BSPRY, BTG1, BTG3, BTN2A1, C11orf86, C11orf96, C12orf75, C17orf107, C1QTNF1, C1R, C1RL, C1S, C20orf204, C22orf42, C2CD4A, C2CD4B, C2CD4D, C2orf72, C3, C3orf52, C6orf132, C8orf48, C9orf152, C9orf72, CA12, CABP1, CACNA1G, CACNA2D2, CACNB1, CACNG4, CALB2, CALHM6, CALM1, CAPN12, CARD16, CASP1, CASTOR1, CATIP, CATSPERB, CAV1, CAV2, CAVIN4, CCDC102A, CCDC136, CCDC157, CCDC17, CCDC30, CCDC82, CCL1, CCL15, CCL17, CCL18, CCL19, CCL20, CCL23, CCL24, CCL28, CCL3, CCL3L1, CCL4, CCL4L2, CCL5, CCM2L, CCNG2, CCR7, CD19, CD226, CD274, CD300A, CD300E, CD38, CD40, CD44, CD5, CD55, CD70, CD80, CD82, CD83, CDC42EP2, CDC42EP3, CDCP1, CDHR3, CDKN1B, CDKN1C, CDKN2B, CDKN2D, CEBPB, CEBPG, CELSR3, CEP135, CES1, CFAP161, CFAP20DC, CFAP251, CFAP96, CFB, CFLAR, CGNL1, CHAC1, CHGA, CHI3L2, CHIC2, CHRM3, CHST2, CHST4, CHST7, CIART, CILP2, CIMAP1C, CKB, CLCF1, CLDN1, CLDN12, CLDN14, CLDN5, CLDN7, CLDND1, CLEC2B, CLEC2D, CLEC4E, CLGN, CLK1, CLK3, CMPK2, CNKSR3, CNNM4, CNTNAP1, COL18A1, COL3A1, COL5A1, COL5A2, COL7A1, COL9A3, COLEC10, COXFA4L3, CP, CPAMD8, CPXM1, CR1L, CRACD, CREB3L1, CREB5, CREBRF, CREG1, CRISPLD1, CRKL, CRLF2, CRYAB, CSF2, CSF2RA, CSF3, CSGALNACT2, CSMD2, CSNK1E, CSRNP1, CST7, CSTA, CTF1, CTHRC1, CTSL, CXCL1, CXCL13, CXCL2, CXCL3, CXCL5, CXCL6, CXCL8, CXCR4, CXCR5, CYLD, CYP1A1, CYREN, CYRIA, DAAM1, DACT1, DACT3, DCBLD1, DCLK3, DDAH1, DDIT3, DDIT4, DDR1, DDR2, DEDD2, DENND4A, DENND5A, DEPP1, DGKE, DHDH, DHRS13, DHRS2, DIPK2A, DLGAP2, DLK2, DLL1, DLL4, DMBX1, DNAAF1, DNAH17, DNAJB5, DNER, DPYSL4, DRAM1, DSE, DSG2, DTNA, DTX2, DUSP1, DUSP10, DUSP16, DUSP5, DUSP8, DYRK3, E2F7, EAF1, EBF1, EBI3, EDIL3, EDN1, EEF1A2, EEF1AKMT3, EFEMP2, EFNA1, EFNA3, EFNA5, EFNB2, EGLN1, EGLN3, EHD1, EHD2, EHF, EID3, EIF1B, EIF2AK3, ELAPOR1, ELF3, ELK1, ELL, ELL2, ELOVL7, EML1, ENO2, ENO3, ENPP2, EPB41L3, EPHA2, EPN3, EPOP, ERC2, EREG, ERFE, ERN1, ERO1A, ERRFI1, ESPL1, ETS1, ETS2, ETV3, ETV3L, ETV7, EVA1A, EVC2, EXOC3L4, EYA4, F3, FABP6, FAM107B, FAM110B, FAM124A, FAM162A, FAM167A, FAM177B, FAM20A, FAM219A, FBLN2, FBLN7, FBXL20, FBXO2, FBXO42, FCAMR, FCAR, FCGR2A, FCRLA, FCRLB, FERMT2, FEZ1, FGF11, FGF13, FGF2, FHDC1, FKBP11, FLNB, FLNC, FLT1, FNDC3B, FNDC4, FOLR3, FOSB, FOSL1, FOSL2, FOXD4, FOXF1, FOXO3, FRMPD2, FSD1L, FSTL1, FSTL3, FXYD6, FZD4, FZD7, G0S2, GAB2, GABBR1, GADD45A, GADD45B, GAL3ST2, GALNT18, GALNTL6, GAPDH, GAREM2, GATA5, GBP3, GBP4, GCH1, GCLM, GCNA, GCNT4, GEM, GFPT2, GIPC3, GIPR, GJA1, GJA3, GJB2, GJC1, GJC2, GK, GLIS3, GLRX, GLT1D1, GNA15, GNAI1, GNG8, GNRH1, GOLGA8A, GOLGA8B, GP1BA, GPANK1, GPAT4, GPBP1, GPC1, GPR132, GPR146, GPR157, GPR160, GPR161, GPR18, GPR3, GPR35, GPR39, GPR68, GPR84, GPRC5A, GPRC5C, GRAMD1A, GRAMD2B, GRB10, GRIA3, GRIN2A, GRIN2D, GRIN3B, GRIP1, GSTM3, GYS1, GZMB, H1-0, H1-10, H1-2, H1-4, H2AC11, H2AC19, H2AC8, H2BC11, H2BC5, H4C14, H4C16, H4C8, HBEGF, HCAR2, HCAR3, HCRTR1, HECW2, HES1, HES4, HEY1, HILPDA, HIP1, HIVEP2, HK2, HKDC1, HLA-A, HLA-DQA1, HLA-DQA2, HLA-DQB2, HLA-F, HLA-G, HMGA2, HMOX1, HOPX, HS3ST3A1, HS3ST3B1, HSD11B1, HSH2D, HSPA6, HSPBAP1, HTR7, HYDIN, ICAM1, ICAM5, ICOSLG, ID1, IDO1, IDO2, IER3, IER5, IFI27, IFI6, IFITM1, IFNLR1, IFRD1, IGFBP3, IGFN1, IGLON5, IGSF3, IGSF8, IGSF9, IL10, IL11, IL12B, IL13RA2, IL15, IL15RA, IL18R1, IL1A, IL1B, IL1RN, IL20, IL23A, IL27, IL2RA, IL32, IL36B, IL36G, IL36RN, IL3RA, IL4I1, IL6, IL6R, IL7R, ILDR1, INA, INHBA, INHBE, INSIG2, INSYN2B, IPMK, IQCN, IRAK2, IRF1, IRF4, IRF6, IRF7, IRS2, ISG20, ISM2, ITGA1, ITGA5, ITGB8, ITIH1, ITIH5, ITK, ITPKA, ITPR3, ITPRIP, IZUMO4, JAG1, JAK3, JAM2, JCAD, JMJD6, JUN, KCNA3, KCNE5, KCNN1, KCNN3, KCNQ3, KCNS3, KCTD11, KCTD13, KDM3A, KDM6B, KDM7A, KHDRBS3, KIF26A, KIRREL1, KISS1R, KL, KLF5, KLF6, KLHL21, KLHL28, KLHL29, KLHL35, KLK10, KPNA7, KREMEN1, KRT23, KRT7, KYNU, L1CAM, LAD1, LAG3, LAIR2, LAMA4, LAMA5, LAMB1, LAMB3, LAMC2, LAMP3, LARP6, LBP, LDHA, LEP, LHFPL6, LIF, LIMK2, LIMS2, LIPN, LMAN1, LMO4, LNX1, LOX, LOXL2, LPAR3, LPAR4, LPO, LRCH2, LRP12, LRRC1, LRRC32, LRRC38, LRRFIP2, LSMEM1, LUM, LY6K, LYPD3, MAB21L3, MAFF, MAFK, MAML1, MAP1LC3A, MAP1LC3B2, MAP3K8, MAPK10, MAPK8, MARCKS, MARCKSL1, MAS1, MB21D2, MCEMP1, MCF2L2, MCL1, MCOLN2, MCTP1, MDGA1, MED13L, MEIS3, MET, METRNL, MFSD2A, MGARP, MGAT3, MIF, MIMS1, MKNK2, MLLT11, MLLT6, MMEL1, MMP1, MMP10, MMP19, MMP21, MMP3, MMP7, MMP8, MN1, MNMIP1, MORN3, MPP2, MPZL1, MRGBP, MS4A14, MSANTD3, MSC, MST1, MT1A, MT1B, MT1E, MT1F, MT1G, MT1H, MT1HL1, MT1M, MT1X, MT2A, MT3, MTMR11, MUC1, MUC4, MUCL1, MXD1, MXI1, MXRA8, MYH10, MYH11, MYO1G, MYO5C, MYPN, MYRF, N4BP3, NAB1, NACAD, NAGS, NAMPT, NANOS3, NAV2, NBN, NBPF10, NBPF14, NBPF19, NBPF8, NCAM1, NCCRP1, NCF1, NCK2, NCKAP5, NCR1, NDRG1, NDRG4, NEBL, NECAB2, NEDD4L, NEO1, NEU4, NEURL3, NFAT5, NFIL3, NFKB1, NFKB2, NFKBIA, NFKBIZ, NID2, NIM1K, NINJ1, NIPAL4, NKG7, NKX3-1, NLGN2, NLGN4X, NLRP3, NMB, NNAT, NNMT, NOCT, NOD2, NOL3, NOS3, NOTUM, NOX5, NPC1, NPIPA1, NPIPA5, NPR3, NR1D1, NR3C1, NR4A1, NR4A2, NR4A3, NRN1, NSUN7, NT5E, NTN1, NTNG2, NUP58, NUPR1, NWD2, NXPH3, NYAP1, OGFRL1, OLFM2, OLIG2, OLR1, ORM1, OSER1, OSM, OSMR, OTUD1, OTUD7A, OTUD7B, OVOL1, OXTR, P2RX4, P2RY10, P3H2, P4HA1, P4HA2, PAG1, PALM2AKAP2, PANX2, PBX1, PBX4, PCBP3, PCDH9, PCGF2, PCOLCE2, PDCD1, PDE2A, PDE4B, PDE4C, PDE4D, PDE9A, PDGFA, PDGFB, PDZD4, PEDS1, PEG10, PELI1, PELO, PERP, PEX5L, PF4, PFKFB3, PFKFB4, PFKP, PFN2, PGK1, PHF1, PHF13, PHF24, PHGDH, PHLDA1, PHOX2A, PI3, PID1, PIGA, PIK3R3, PIK3R5, PILRA, PIM1, PIM2, PIM3, PIP, PITPNM2, PIWIL2, PKIG, PKNOX2, PLA1A, PLA2G4D, PLAAT3, PLAC8, PLAT, PLAUR, PLCXD1, PLEKHA4, PLEKHG2, PLEKHG3, PLEKHG4B, PLIN2, PLK3, PLOD2, PLPP3, PLXNB3, PMAIP1, PMEPA1, PMP22, PNCK, PNLIPRP3, PNPLA1, PNPLA8, PNRC1, POFUT4, POPDC1, POPDC3, PORCN, POU2F2, PPBP, PPFIA4, PPIF, PPL, PPP1R13L, PPP1R15A, PPP1R15B, PPP1R17, PPP1R1A, PPP1R3B, PPP1R3C, PPP1R3G, PPP2R5B, PPP3CC, PPP4R2, PRDM1, PRDM5, PRDM8, PRG2, PRKAA2, PROB1, PROCR, PROM1, PRR7, PRRG2, PRRG4, PRRT3, PRRT4, PRRX1, PRSS23, PRSS53, PRSS8, PSAT1, PSTPIP2, PTGER2, PTGER3, PTGER4, PTGES, PTGIR, PTGS2, PTPRF, PTPRH, PTPRN, PTPRU, PTX3, PVR, PXDN, PZP, QSOX1, RAB33A, RAB3B, RAB8B, RALGDS, RAP1B, RAPGEF5, RAPGEFL1, RARG, RASD1, RASGEF1A, RASGRP1, RASL11A, RASSF8, RB1CC1, RBKS, RBM17, RBM20, RCAN1, RCAN2, RCSD1, REL, RELA, RELB, RERG, RFFL, RFX2, RFX8, RGL4, RGS13, RGS4, RGS9, RHBDL3, RHCG, RHD, RHOB, RHOH, RHOU, RHOV, RILPL2, RIMKLA, RIOK3, RIPK2, RIPK4, RIPOR2, RLF, RNASE4, RND3, RNF122, RNF144A, RNF144B, RNF175, RNF19B, RNF208, RNF24, RNF39, RNF43, RORA, ROS1, RPGR, RRAD, RRAS2, RSAD2, RSBN1, RSPH9, RSRP1, RTN4RL2, RUNX1, RUNX2, RUNX3, RYBP, S100A12, S100A3, S100P, S1PR3, SAMD8, SAP30, SAT1, SBSN, SCAF4, SCD, SCD5, SCHIP1, SCN1B, SCN8A, SCNN1D, SCX, SDC2, SDC4, SDK1, SEC24A, SEC61G, SELE, SELENOM, SEMA3C, SEMA3F, SEMA4B, SEMA4C, SEMA4D, SEMA4G, SERINC2, SERPINA1, SERPINB2, SERPINB4, SERPINB7, SERPINB9, SERPIND1, SERPINE1, SERPINE2, SERPING1, SERTAD1, SERTAD2, SESN2, SETD5, SGPP2, SGSM1, SH2D2A, SH2D3A, SH2D4A, SH3GL3, SHF, SHISA8, SHISAL1, SIAH2, SIGLEC10, SIGLEC14, SIGLEC5, SIK1, SIK3, SINHCAF, SIPA1L1, SLAMF1, SLAMF7, SLAMF9, SLC15A4, SLC16A4, SLC16A6, SLC19A2, SLC1A2, SLC22A23, SLC22A31, SLC22A4, SLC24A3, SLC24A4, SLC25A37, SLC2A1, SLC2A14, SLC2A3, SLC2A4, SLC2A6, SLC30A2, SLC35E3, SLC35G1, SLC38A5, SLC39A14, SLC3A2, SLC41A2, SLC51B, SLC5A3, SLC6A3, SLC6A8, SLC6A9, SLC7A11, SLC7A5, SLC8A3, SLC9A3, SLCO4A1, SLCO5A1, SLITRK5, SMAD7, SMARCA1, SMCO2, SMIM24, SMIM3, SMOX, SMTN, SMTNL2, SMURF1, SNAI1, SNAPC1, SNCB, SNTA1, SNX10, SNX33, SOCS1, SOCS2, SOCS3, SOD2, SOWAHC, SOX18, SOX5, SOX7, SP3, SPACA3, SPACA6, SPAG4, SPATC1, SPDYA, SPINK1, SPOCK1, SPRED3, SRGN, SRSF12, SSH1, SSTR2, ST3GAL1, STARD10, STAT4, STC1, STC2, STK17A, STK17B, STK26, STK40, STX11, SULF2, SUSD6, SVEP1, SYDE1, SYN1, SYNGAP1, SYNGR3, SYNGR4, SYNM, SYNPO, SYT11, SYT12, SYT17, TAGAP, TAGLN2, TAS1R3, TBC1D10A, TBC1D12, TBC1D9, TBX19, TBX6, TCAF2, TCEA2, TCEAL7, TCEAL9, TCF7L1, TCIM, TCP11L2, TENM2, TFAP2E, TFPI2, TFR2, TG, TGFA, TGFB1I1, TGFB3, TGIF1, TGM5, THBD, THBS1, THBS2, THEM5, TIAM2, TICAM1, TIFA, TIMP1, TINCR, TIPARP, TJAP1, TKTL1, TLCD3A, TLE1, TLR2, TM4SF1, TMCC3, TMEFF1, TMEM132A, TMEM140, TMEM145, TMEM151B, TMEM156, TMEM158, TMEM204, TMEM45A, TMEM50A, TMEM51, TMEM71, TMEM74B, TMEM86B, TMSB10, TNF, TNFAIP2, TNFAIP3, TNFAIP6, TNFAIP8, TNFRSF18, TNFRSF19, TNFRSF4, TNFRSF9, TNFSF9, TNIP1, TNIP2, TNIP3, TNNI1, TNS1, TP53BP2, TPBG, TPD52, TPPP, TPRA1, TRAF1, TRAF3IP2, TRAF5, TREM1, TRIB1, TRIB2, TRIB3, TRIM36, TRIP10, TRPA1, TSC22D1, TSC22D2, TSC22D3, TSKU, TSLP, TSPAN5, TSPYL2, TUBA4A, TUBB2B, TUBE1, TUSC3, TVP23A, TWIST1, TXN, TXNIP, TYW1B, UBALD2, UBE2B, UBE2D1, UBE2H, UBTD2, UCN2, UGCG, UNC5B, UNKL, UPB1, UPP1, USP12, USP53, VCAN, VEGFA, VEGFC, VGF, VKORC1, VLDLR, VSTM4, VTN, VWA1, WASL, WDR54, WDR86, WFDC3, WHRN, WNK2, WNT1, WNT10B, WNT2B, WNT5A, WNT7B, WNT9A, WSCD1, WTAP, XIRP1, YAP1, YEATS2, YPEL2, ZBTB10, ZBTB25, ZC3H11D, ZC3H12A, ZDBF2, ZDHHC19, ZFP36, ZNF160, ZNF23, ZNF292, ZNF395, ZNF474, ZNF586, ZNF653, ZNF674, ZNF792, ZNF821, ZP1, ZP3, ZSWIM5
